Source: Rummagene, which extracts columns of genes from supplementary tables. Genes are given as human symbols even where the study used another organism, and not in the table's order.

Genes (30): STXBP2, PMM2, TNFRSF13B, TBX1, PIK3R1, LRBA, CXCR4, FOXP3, BACH2, JAK1, BTK, IKBKG, CTLA4, PMS2, AICDA, ADA2, TCF3, STAT3, KMT2D, NFKB2, CIITA, LIG4, RTEL1, WAS, LIG1, NFKB1, CD40LG, IRF2BP2, PIK3CD, IKZF1
Column: v1.xml-Table_2-Gene_variants

Paper: PMC12919639
